Paper: PMC12414894
Gene lists read by software from the paper's tables and supplementary files (Rummagene). Names were converted to human gene symbols, whatever the organism studied; row order is not kept.

Column: mmc2.xlsx-Table_S2-Table_S2_A_total_of_25_differentially_expressed_pyruvate_metabolism-related_genes_DEPRGs_were_identified
Genes (25): DLAT, DLD, FAHD1, GID8, GLO1, GPT, GSTZ1, HAGH, LDHA, ME1, MKLN1, MPC1, MPC2, PC, PDHA1, PDHB, PDK1, PDK2, PDK4, PGAM5, PKM, RMND5A, RMND5B, VDAC1, WDR26

Column: mmc2.xlsx-Table_S4-Table_S4_235_marker_genes_were_screened_using_Findmarks
Genes (230): A1BG, A2M, AADAC, ACAA1, ACOT13, ACSM2B, ACTG1, ADH1B, ADH1C, ADI1, AGT, AIG1, AKR1B1, AKR1B10, AKR1C1, AKR1C2, AKR1C3, AKR1C4, ALB, ALDH1A1, ALDH2, ALDH3A1, ALDH3A2, ALDOB, AMBP, ANG, ANGPTL3, ANXA2, ANXA5, APCS, APOH, AQP9, ARHGAP29, ARPC5, ASGR1, ATF3, ATP5F1C, ATP5PB, BAAT, BLVRB, BTG2, C1QTNF3, C1R, C1S, C4BPA, C8G, CA9, CALD1, CBR1, CCL16, CCL2, CCL20, CCN1, CCT3, CCT8, CD24, CES1, CES2, CFH, CFHR1, CFI, CLTRN, CLU, COA6, CORO1B, CP, CPB2, CRP, CTNNBL1, CTSH, CTSS, CXCL2, CXCL6, CXCL8, CYBA, CYP27A1, CYP2A6, CYP2A7, CYP2D6, CYP2E1, DECR1, DEFB1, DNAJA1, ECH1, ECHS1, ECI2, EPHX1, FABP1, FAHD1, FGA, FGB, FGG, FMO5, FN1, GADD45B, GC, GCSH, GDI2, GGH, GHITM, GLRX, GLUL, GPX2, GSTA1, GSTA2, GSTO1, GTF3C5, H1-2, H2AC6, H3-3A, HBB, HERPUD1, HGD, HLA-A, HLA-B, HLA-C, HLA-E, HP, HPD, HPR, HPX, HSD17B6, HSP90AB1, HSP90B1, HSPA1A, HSPA5, HSPA6, HSPA8, HSPD1, HSPE1, ID1, ID2, ID3, IER3, IFI16, IFI27, IFI6, IGFBP1, ILF2, ITIH2, JUNB, KNG1, KRT23, KRT8, KYNU, LBP, LDHB, LGALS2, LGALS4, LMNA, LY96, MAGED2, MASP2, MGST1, MMP7, MRPL13, MYL9, NFE2L2, NFKBIA, NNMT, NPM1, NQO1, NUDT5, OSGIN1, PAH, PCSK1N, PDIA3, PEBP1, PI3, PLG, PLPP1, PON1, PRAP1, PRDX1, PRDX6, PSMA3, PSMA5, PSMB1, PSMD4, PTGR1, RBP1, RBP4, REG3A, RIDA, RPN2, SDS, SELENOP, SERPINA1, SERPINA6, SERPINC1, SERPINF1, SERPINH1, SLC22A1, SLPI, SNCG, SOD1, SOD2, SPARCL1, SPINT2, SPON2, SPP1, SSBP1, SUCNR1, SULT2A1, TAGLN, TALDO1, TFPI, TGFBI, TIMM17A, TIMP1, TKT, TM4SF4, TM4SF5, TMEM176B, TMSB4X, TTR, TUBA1A, TUBB, TXN, TXNRD1, UBB, UFC1, UGP2, UGT2B4, UGT2B7, UQCRB, VCP, VIM, VTN, ZFP36

Column: mmc2.xlsx-Table_S5-Table_S5_90_genes_were_screened_using_Univariate_Cox_regression_analysis
Genes (90): A1BG, ACSM2B, ACTG1, ADH1B, ADH1C, ADI1, AKR1B1, AKR1B10, AKR1C3, ALDH2, ALDOB, AMBP, ANG, ANXA2, ANXA5, APCS, AQP9, ARPC5, ATP5F1C, ATP5PB, BAAT, C1S, C4BPA, CA9, CCL20, CCT3, CCT8, CD24, CORO1B, CPB2, CYP27A1, CYP2D6, ECHS1, FGA, FGB, GC, GDI2, GTF3C5, H3-3A, HPD, HPX, HSD17B6, HSP90AB1, HSP90B1, HSPA5, HSPA6, HSPA8, HSPD1, HSPE1, IER3, ILF2, ITIH2, KNG1, KYNU, LMNA, LY96, MAGED2, MASP2, MMP7, MRPL13, NPM1, NQO1, NUDT5, PAH, PLG, PON1, PRDX1, PRDX6, PSMA3, PSMA5, PSMD4, RBP4, RIDA, RPN2, SERPINC1, SERPINH1, SLC22A1, SPARCL1, SPP1, SSBP1, SULT2A1, TALDO1, TKT, TTR, TUBB, TXN, TXNRD1, UFC1, UGP2, VCP

Column: mmc2.xlsx-Table_S6-Table_S6_17_genes_were_screened_using_Lasso-Cox_regression_algorithms
Genes (17): ADH1C, ANXA5, APCS, C1S, C4BPA, CCL20, GDI2, HSPA8, HSPD1, ITIH2, PON1, PRDX1, PRDX6, PSMA3, SPARCL1, SPP1, TXNRD1
